Source: Rummagene, which extracts columns of genes from supplementary tables. Genes are given as human symbols even where the study used another organism, and not in the table's order.

Genes (41): ABCC1, ACACA, ACO1, ACSF2, ACSL1, ACSL3, ACSL4, ACSL5, ACSL6, ACVR1B, AGPAT3, AIFM2, AKR1C1, AKR1C2, AKR1C3, ALB, ALOX12, ALOX12B, ALOX15, ALOX15B, ALOX5, ALOXE3, ANGPTL7, ANO6, ARRDC3, ASNS, ATF3, ATF4, ATG13, ATG16L1, ATG3, ATG4D, ATG5, ATG7, ATM, ATP5MC3, ATP6V1G2, AURKA, BACH1, BAP1, BMAL1
Column: IID3-12-e1279-s001.docx-0-Table_S1_The_ferroptosis_genes

Genes (41): BECN1, BID, BNIP3, BRD4, CA9, CAPG, CARS1, CAV1, CBS, CD44, CDKN1A, CDKN2A, CDO1, CEBPG, CFTR, CHAC1, CHMP5, CHMP6, CISD1, CISD2, CP, CRYAB, CS, CXCL2, CYBB, DDIT3, DDIT4, DNAJB6, DPP4, DRD4, DRD5, DUOX1, DUOX2, DUSP1, EGFR, EGLN1, EGLN2, EIF2AK4, EIF2S1, ELAVL1, EMC2
Column: IID3-12-e1279-s001.docx-0-Table_S1_The_ferroptosis_genes_1

Genes (39): ENPP2, EPAS1, FADS2, FANCD2, FBXW7, FDFT1, FH, FLT3, FTH1, FTL, FTMT, G3BP1, G6PD, GABARAPL1, GABARAPL2, GABPB1, GCH1, GCLC, GCLM, GDF15, GLS2, GOT1, GPT2, GPX2, GPX4, GSS, HAMP, HBA1, HELLS, HERPUD1, HIC1, HIF1A, HILPDA, HMGB1, HMGCR, HMOX1, HNF4A, HRAS, HSBP1
Column: IID3-12-e1279-s001.docx-0-Table_S1_The_ferroptosis_genes_2

Genes (36): HAVCR1, HSD17B11, HSF1, HSPA5, HSPB1, IDH1, IFNG, IL33, IL6, IREB2, ISCU, ITGA6, JDP2, JUN, KEAP1, KLHL24, KRAS, LAMP2, LONP1, LOX, LPCAT3, LPIN1, LURAP1L, MAFG, MAP1LC3A, MAP1LC3B, MAP1LC3C, MAP3K5, MAPK1, MAPK14, MAPK3, MAPK8, MAPK9, MDM2, MIF, MIOX
Column: IID3-12-e1279-s001.docx-0-Table_S1_The_ferroptosis_genes_3

Genes (35): MT1G, MT3, MTDH, MTOR, MUC1, MYB, MYC, NCF2, NCOA4, NF2, NFE2L2, NFS1, NGB, NNMT, NOS2, NOX1, NOX3, NOX4, NOX5, NQO1, NRAS, OTUB1, OXSR1, PANX1, PCBP1, PCBP2, PCK2, PEBP1, PGD, PHKG2, PIK3CA, PLIN2, PLIN4, PML, PRDX1
Column: IID3-12-e1279-s001.docx-0-Table_S1_The_ferroptosis_genes_4

Genes (41): PRDX6, PRKAA1, PRKAA2, PRNP, PROM2, PSAT1, PTGS2, RB1, RELA, RGS4, RIPK1, RPL8, RRM2, SAT1, SAT2, SCD, SCP2, SELENOS, SESN2, SETD1B, SIRT1, SLC11A2, SLC1A4, SLC1A5, SLC2A1, SLC2A12, SLC2A14, SLC2A3, SLC2A6, SLC2A8, SLC38A1, SLC39A14, SLC39A8, SLC3A2, SLC40A1, SLC7A11, SLC7A5, SNX4, SOCS1, SP1, SQLE
Column: IID3-12-e1279-s001.docx-0-Table_S1_The_ferroptosis_genes_5

Genes (37): SQSTM1, SRC, SRXN1, STAT3, STEAP3, STMN1, TF, TFAP2C, TFR2, TFRC, TGFBR1, TLR4, TMBIM4, TNFAIP3, TP53, TP63, TRIB3, TSC22D3, TUBE1, TXNIP, TXNRD1, UBC, ULK1, ULK2, VDAC2, VDAC3, VEGFA, VLDLR, WIPI1, WIPI2, XBP1, YWHAE, YY1AP1, ZEB1, ZFP36, ZFP69B, ZNF419
Column: IID3-12-e1279-s001.docx-0-Table_S1_The_ferroptosis_genes_6

Genes (13): ANO6, ATG16L1, ELAVL1, G3BP1, NRAS, PML, SIRT1, SLC2A6, SLC3A2, SRC, VDAC2, VDAC3, XBP1
Column: IID3-12-e1279-s003.docx-0-Table_S2_The_detailed_features_of_each_algorithm_2; IID3-12-e1279-s003.docx-0-Table_S2_The_detailed_features_of_each_algorithm_3

Paper: PMC11112629
